Gene lists read by software from the paper's tables and supplementary files (Rummagene). Names were converted to human gene symbols, whatever the organism studied; row order is not kept.

Genes (18): MAP7D3 LZTR1 NBPF15 ISCU SPTBN5 PSG6 SLC7A3 CTRB2 AMELY MICALL1 DSCAML1 AVPR2 EVA1C ADGRG4 ANXA6 RNF213 SAMHD1 COL15A1
Column: Table1.docx-0-gene

Paper: PMC9673124
